Source: Rummagene, which extracts columns of genes from supplementary tables. Genes are given as human symbols even where the study used another organism, and not in the table's order.

Genes (72): ABCA9, ACY3, AMDHD1, ANKRD65, ARNT2, BAIAP2, CALN1, CCL3, CD177, CD34, CDK5R1, CHRDL1, CHRM3, CHRNE, CLCN4, CPXM1, CRYM, CXCL1, DHCR7, DIPK1B, DNAH17, DOCK1, ECE1, EHD2, EHD3, EIF2S3B, EMID1, EVC2, FCRLB, FHL2, GADD45G, GALNT5, GJB6, GPR160, GPR85, GRIK5, JUN, KBTBD12, KIAA1549, LGALS3BP, LRP6, MACROH2A2, MANSC1, MAP3K15, MXD3, MYCN, NKAIN2, NLRP2, NPR3, NSUN7, NUDT10, NUDT13, OR52K2, PLEKHG4B, PRDM5, PTH2R, RAB36, RFPL2, RFPL4AL1, RNFT2, SH3D19, SIGLEC10, ST18, TIAM2, TMEM45A, TMEM98, TSPAN2, TUBA4A, WNT2B, ZFP92, ZNF185, ZNF608
Column: pnas.2413302121.sd03.xlsx-mayo_mt_vs_wt_res-Gene

Genes (674): A4GALT, ABCC4, ABCG2, ACHE, ACKR1, ACOT7, ACSM3, ADAMTS7, ADAMTS9, ADGRV1, ADORA1, AFAP1L1, AFDN, AGT, AHSP, AIF1L, AIG1, AK7, AKR1C3, ALAS2, ALDH5A1, ALS2CL, AMN, AMPH, ANGPT1, ANGPT2, ANK1, ANKRD18B, ANKRD28, ANKRD63, ANKRD9, ANLN, APBA1, APOBEC2, APOBEC3B, APOE, AQP1, ARG2, ARHGAP23, ARHGEF37, ARHGEF39, ARNT2, ARPP21, ART4, ASAP3, ASGR2, ASPM, ATAD2, ATAD5, ATL1, ATP1B2, ATP6V0D2, ATP8B4, AUNIP, AURKA, AVP, B3GALNT1, B4GALT2, BAHCC1, BAIAP3, BBOF1, BCAM, BGN, BIK, BIRC5, BLM, BPGM, BRCA1, BRCA2, BRIP1, BSPRY, BUB1, BUB1B, C1QL1, C1orf115, C3orf80, C7, C9orf40, CA1, CA2, CA3, CABP1, CACNA1C, CCDC138, CCDC34, CCDC42, CCDC80, CCDC92B, CCL1, CCL23, CCNA1, CCNA2, CCNB1, CCNB2, CCNE1, CCNE2, CCNF, CCRL2, CD1A, CD1B, CD1C, CD1E, CD200, CD5L, CDC20, CDC25A, CDC25C, CDC45, CDC6, CDCA2, CDCA3, CDCA5, CDCA8, CDH1, CDH11, CDK1, CDK2, CDKN3, CDS1, CDT1, CELSR2, CENPA, CENPE, CENPF, CENPH, CENPI, CENPK, CENPL, CENPM, CENPN, CENPP, CENPU, CEP55, CEP70, CFAP74, CHAC1, CHAC2, CHEK1, CIP2A, CIT, CKAP2, CKAP2L, CKS1B, CKS2, CLC, CLDN7, CLEC20A, CLEC2A, CLSPN, CNKSR3, CNN3, COBLL1, COL23A1, COL24A1, COL4A2, CPAMD8, CPAP, CR1L, CRB1, CRISPLD1, CRLF2, CSMD1, CSRP2, CST7, CT45A10, CTNNAL1, CTSE, CTSG, CTSK, CTTNBP2, DAPL1, DCLRE1A, DCN, DDR1, DEFA1B, DEFB1, DEPDC1, DEPDC1B, DEPP1, DHFR, DHRS11, DIAPH3, DLGAP5, DNA2, DNAI4, DPP10, DRC12, DSCC1, DTL, DYNC2I2, DYRK3, E2F1, E2F7, E2F8, EBF1, ECT2, EFCAB11, EGFL7, EME1, ENPP3, EPB42, EPDR1, EPX, ERCC6L, ERFE, ESCO2, ESPL1, ESPN, EXO1, EXOC3L4, EZH2, FABP3, FAM171A2, FAM178B, FAM221B, FAM47E, FAM81B, FANCI, FAT1, FAXDC2, FBLN2, FBXO5, FCGBP, FECH, FEN1, FKBP7, FN1, FOXC1, FOXM1, FZD2, GALNT5, GALR2, GATA1, GCM1, GCSAML, GCSH, GDF15, GGT1, GINS2, GIPC2, GJC2, GMNN, GOLGA8M, GPC5, GPER1, GPR146, GPR155, GPR21, GPX7, GSTM5, GTSE1, GUCY1A1, GUCY1B1, GYPA, GYPB, GYPE, H2AX, HACD3, HBA1, HBA2, HBB, HBD, HBE1, HBG1, HBG2, HBM, HBQ1, HBZ, HELLS, HEMGN, HEPACAM2, HHIPL1, HHLA2, HJURP, HLA-DOA, HLTF, HMBS, HMMR, HOXA10, HOXA3, HOXA6, HOXA7, HOXA9, HPGDS, HTRA1, HYAL3, ID3, IFI27, IFIT1B, IFT22, IFT56, IGFBP5, IGFBP7, IGLL1, IL17RE, IL40, INKA1, IRAK1BP1, IRGM, IRS1, IRX3, IRX5, ITPKA, JADE3, JAG2, JPH1, KCNE5, KCNH2, KCNK13, KCNK5, KCNQ5, KEL, KIF11, KIF14, KIF15, KIF18A, KIF18B, KIF20A, KIF23, KIF24, KIF26A, KIF2C, KIF4A, KIFC1, KLC3, KLF1, KLHL13, KLHL33, KLRF2, KNL1, KPNA2, KRT17, LAPTM4B, LARGE1, LCT, LGALS3BP, LIN9, LNX1, LOC102723750, LOC112267992, LOC124903828, LOC124904942, LOC124906977, LPAR4, LRRC2, LRRC63, LRRC75B, LRRCC1, LRRD1, LTC4S, LUM, MACC1, MAD2L1, MAGI3, MALRD1, MAPK12, MARCHF3, MATN4, MCM10, MCM2, MCM3, MCM4, MCM6, MCM8, MDK, ME1, MEIS1, MELK, MGAT3, MGAT5B, MKI67, MLC1, MMP7, MMRN1, MND1, MNS1, MSH2, MSH6, MTFR2, MUC19, MYB, MYBL2, MYF6, MYO1B, NAALADL2, NBEA, NBPF9, NCAPG, NCAPG2, NCAPH, NCS1, NDC80, NEIL3, NEK2, NEMP2, NGFR, NME7, NOL3, NPAS1, NPBWR1, NR1I2, NRG1, NRG4, NRP1, NTN1, NTRK2, NUCB2, NUDT8, NUF2, NUSAP1, ODAD4, OGDHL, OIP5, OR14L1, ORC1, ORC6, OSBP2, PADI6, PAICS, PAQR9, PARM1, PARPBP, PBK, PCLAF, PCNA, PDLIM1, PGF, PKDCC, PKMYT1, PLCH1, PLEK2, PLK1, PLK4, PLPPR3, PLTP, PNP, POC1A, PODXL2, POFUT3, POGLUT3, POLE2, POLQ, PPAT, PPP1R27, PRC1, PRG2, PRG3, PRIM1, PRODH, PRSS57, PRTFDC1, PSMC3IP, PTGER1, PTPRF, PTTG1, PTX4, PYCR1, RAB27B, RAB3IL1, RAB6B, RAB7B, RACGAP1, RAD51, RAD51AP1, RAD54B, RAP1GAP, RARRES1, RASGRP3, RASL10B, RBBP8, RBKS, RCL1, RDM1, RECQL4, REG4, REN, RET, REXO5, RFC4, RFESD, RGMB, RHAG, RHCE, RHD, RHEX, RMI2, RNASE1, RNASE2, RNASE3, RNASE4, ROBO1, RPL3L, RRM1, RRM2, RTN1, RTN4R, RTN4RL2, RUFY3, RUFY4, RUMY2, RUNDC3A, S100A1, SACK1A, SACK1F, SAGE1, SAPCD2, SAXO2, SCARA3, SCIN, SCN2A, SEC14L4, SELENOP, SEMA3A, SEMA3F, SEPTIN10, SEZ6L, SFRP2, SGIP1, SGO1, SGO2, SH3TC2, SHCBP1, SIN3B, SKA1, SKA2, SKA3, SKIDA1, SLC14A2, SLC16A9, SLC25A10, SLC25A21, SLC27A2, SLC29A4, SLC2A1, SLC2A12, SLC30A10, SLC45A3, SLC4A1, SLC4A3, SLC6A19, SLC6A8, SLC6A9, SLC7A11, SLC7A5, SLFN14, SMC2, SMC4, SMIM24, SMPDL3B, SMYD3, SNCA, SOBP, SOCS2, SORBS1, SOX6, SPAG5, SPARCL1, SPART, SPC24, SPC25, SPDL1, SPEG, SPESP1, SPINK2, SPOCK3, SPP1, SPTA1, SPTB, SRGN, SSX2IP, ST8SIA6, STAR, STIL, STMN1, STRADB, STRBP, STRIP2, SUCNR1, SUV39H2, SV2B, SVOPL, SYT8, SYTL4, TCEAL9, TCF15, TEC, TEDC2, TEX30, TEX9, TFPI, TFR2, TFRC, TGFB2, TGFBI, THNSL1, TIMD4, TK1, TLCD1, TM7SF3, TMC5, TMCC2, TMEM106C, TMEM17, TMEM217, TMEM221, TMEM38B, TMEM52B, TMEM63C, TMEM8B, TMEM97, TMEM98, TMOD1, TMPRSS4, TMPRSS9, TMTC1, TNFRSF19, TNFSF4, TONSL, TOP2A, TP73, TPX2, TRAIP, TRIM10, TRIM15, TRIP13, TRNP1, TROAP, TSKU, TSLP, TSPAN13, TSPAN7, TSPO2, TTC39A, TTC9, TTK, TUBA1B, TUBA1C, TUBB, TUBG1, TYMS, UBE2C, UBE2S, UBE2T, UMODL1, UNC5C, UNC80, UNG, UROC1, USP6, UTF1, VAT1, VCAM1, VENTX, VIPR1, VWA3B, WDHD1, WDR76, WEE1, WT1, XK, XRCC2, YPEL4, ZC2HC1C, ZDHHC19, ZNF233, ZNF273, ZNF285, ZNF367, ZNF385C, ZNF66, ZNF697, ZSCAN31, ZWILCH, ZWINT
Column: pnas.2413302121.sd03.xlsx-binder_mt_vs_wt_res-Gene

Paper: PMC11725933
